Gene lists read by software from the paper's tables and supplementary files (Rummagene). Names were converted to human gene symbols, whatever the organism studied; row order is not kept.

Genes (11): TIPARP, F12, SLC31A2, TSC22D3, TPPP3, CRIP1, LMNA, MYADM, TAGAP, TAGLN2, S100A10
Column: v1.xml-Table_3-Gene

Genes (12): TIPARP, LMNA, S100A10, TPPP3, CRIP1, MOK, TSC22D3, TAGLN2, SLC31A2, TAGAP, MYADM, F12
Column: v1.xml-Table_4-Gene

Genes (11): SLC31A2, TIPARP, TSC22D3, F12, TAGAP, S100A10, CRIP1, TPPP3, TAGLN2, MOK, LMNA
Column: v1.xml-Table_5-Trait_1

Paper: PMC5877117
